Paper: PMC7536399
Source: Rummagene, which extracts columns of genes from supplementary tables. Genes are given as human symbols even where the study used another organism, and not in the table's order.

Column: 41467_2020_18727_MOESM4_ESM.xlsx-Figure_1e-g-Figures; 41467_2020_18727_MOESM4_ESM.xlsx-Figure_4b-Figures
Genes (47): ACTB BMP2 BMP4 BMPR1A CER1 CITED2 CLDN6 COL1A1 CRIPTO CXCR4 DNMT3B EOMES FN1 FOXA2 FOXD3 FRZB FST GAL GATA4 GATA6 GSC HAS2 HHEX IFITM1 ITGA5 KRT19 LEFTY1 LEFTY2 LGALS1 LHX1 LIN28A MIXL1 MMP2 MYL7 NANOG NCLN NODAL PAF1 POU5F1 RPS18 SMAD2 SNAI1 SOX17 SOX2 TAGLN2 TBXT WNT3

Column: 41467_2020_18727_MOESM4_ESM.xlsx-Figure_4e-Figures
Genes (197): AASS ACTA1 ACTC1 ADAMTS1 ADAMTS8 APCDD1 APELA APLNR ARL4D ARSL BEND4 BHLHE40 BMP2 BMP4 BNIP3 CA2 CALCR CAMKV CAPN2 CCR7 CD24 CDA CDC42EP1 CDH11 CDH2 CDKN1A CDX1 CER1 CHST2 CLC CLDN10 CNMD CNTFR CNTNAP2 COL13A1 COLEC12 CRABP2 CST1 CTTNBP2 CYP11A1 CYP26A1 DACT1 DGKK DIPK2A DKK1 DKK4 DLL3 DNMT3B DPYSL3 EDIL3 EGFLAM EGLN1 ENC1 EOMES EPB41L3 EPHA2 EPHA4 EPHB3 ERBB2 ERVH48-1 EVX1 FAM124A FAM167A FAM89A FGF17 FGF8 FLNC FLRT3 FOXO1 FST GABRA3 GAD1 GATA4 GATA6 GDPD2 GLIPR1L1 GMPR GNAI1 GNG4 GPM6B GPR176 GRPR GSC GSTO1 HAS2 HESX1 HOXA1 ID2 IDO1 IFITM1 ITGA5 JADE1 JARID2 KCNG1 KRT19 L1TD1 LAMB1 LCP1 LEF1 LGR5 LHX1 LINGO1 LIPG LRFN5 LRIG3 LRRN1 LZTS1 MACROH2A2 MEIS3 MESP1 MFGE8 MIXL1 MMP2 MSGN1 MSX1 MYCN NFE2L3 NKD1 NODAL NOTUM NPTX1 NTS PCDH1 PCDH10 PDE4B PDK1 PDZD4 PGM1 PHLDA2 PIM2 PITX2 PLAGL1 PLXNA2 PLXND1 PODXL PPP1R3B PRDM14 PREX1 PRKCB PTPRZ1 RABGAP1L RARRES2 RASGRP2 RBP1 RHOBTB3 ROR1 RSPO3 S1PR3 SALL2 SCG3 SCG5 SERPINB9 SERPINE2 SFRP1 SGK1 SHISAL2B SIPA1L2 SLC16A3 SLC39A8 SLC47A1 SLC7A3 SMPDL3B SMYD2 SNAI1 SOAT1 SORBS2 SOX17 SOX2 SP5 SPATA16 SPTSSB TBX3 TBXT TENT5B TERF1 TFDP2 TMEM106C TMEM132B TMPRSS11E TNC TNFRSF11B TNFRSF9 TNS4 TRIML2 TUBB2A TUBB2B UBE2L6 USP3 USP44 VAMP8 VIM WLS WNT3 WNT5A WNT5B WNT8A ZDHHC22

Column: 41467_2020_18727_MOESM4_ESM.xlsx-Figure_7d-Figures
Genes (48): ABCA4 AFP ALOX15 CABP7 CDH20 CDX2 CLDN1 CXCL5 DNMT3B ELAVL3 EOMES FCN3 FGF4 FOXA1 FOXA2 FOXF1 FOXP2 GATA4 GATA6 GDF3 HAND1 HESX1 HEY1 HHEX HNF1B IDO1 IL6ST KLF5 LCK LEFTY1 LEFTY2 NANOG NKX2-5 NODAL NPPB NR5A2 PDGFRA POU5F1 PRDM1 RXRG SNAI2 SOX17 SOX2 SST TBX3 TBXT TM4SF1 TRIM22
